Paper: PMC6938756
Gene lists read by software from the paper's tables and supplementary files (Rummagene). Names were converted to human gene symbols, whatever the organism studied; row order is not kept.

Column: TCA-11-140-s001.docx-2-Gene
Caption: gefitinib (data not shown). The H1975/AZDR cells were also highly resistant to osimertinib (Fig **S1**)  Appendix S1. Supporting information  Click here for additional data file
Genes (14): ADGRG4, ARHGAP45, ATRNL1, MRGPRF, MUC17, NRG3, PIKFYVE, RFX5, TENM4, TMC2, TMEM132C, TTN, VASH1, WDR13
